Source: Rummagene, which extracts columns of genes from supplementary tables. Genes are given as human symbols even where the study used another organism, and not in the table's order.

Genes (5): JAK1 ROS1 BMX ABL1 SRMS
Column: ADVS-11-2401228-s001.docx-6-EphB1

Genes (5): SYK TXK RYK NTRK2 ZAP70
Column: ADVS-11-2401228-s001.docx-6-PDGFR-α

Genes (6): JAK3 ROS1 EGFR KIT MATK FER
Column: ADVS-11-2401228-s001.docx-7-FGFR1

Genes (5): MUSK PTK2B RYK LTK TYRO3
Column: ADVS-11-2401228-s001.docx-7-Tie-1

Paper: PMC11615823
